Source: Rummagene, which extracts columns of genes from supplementary tables. Genes are given as human symbols even where the study used another organism, and not in the table's order.

Genes (17): CCL3, CCL5, CD74, CST7, DUSP2, FCGR3A, GZMA, GZMB, GZMH, GZMK, HLA-DPA1, IL2RB, KLRB1, KLRF1, NKG7, PRF1, TARP
Column: CYTO-101-27-s006.docx-1-Marker
Caption: CCR7/CD197, were expressed at higher levels in naïve cells compared to CD27low cells (Table **S1**)  Table S1 List of proteins (Ab) and genes upregulated in CD8+CD45RA+CD28+CD27high naïve cells, as compared to CD8+CD45RA+CD28+CD27low cells (fold‐change ≥2, q‐value ≤0.05). Table S2. List of proteins (Ab) and genes upregulated in CD8+CD45RA+CD28+CD27low cells, as compared to CD8+CD45RA+CD28+CD27high naïve cells (fold‐change ≥2, q‐value ≤0.05) Table S3. List of shared proteins (Ab) and genes upregulated in CD8+CD45RA+CD28+CD27low and CD8+CD45RA+CD28− TEMRA cells, as compared to naïve cells (fold change ≥2, q ≤ 0.05). Table S4. Sequencing metrics. Table S5. BD LSRFortessa X‐20 configuration. Table S6. BD FACSLyric configuration  Click here for additional data file

Genes (16): CCL3, CCL5, CD74, CST7, DUSP2, FCGR3A, GZMA, GZMB, GZMH, HLA-DPA1, IL2RB, KLRB1, KLRF1, NKG7, PRF1, TARP
Column: CYTO-101-27-s006.docx-2-Marker

Genes (28): CCR4, CCR6, CCR7, CD14, CD2, CD27, CD28, CD38, CD4, CD40LG, CD69, CD7, CD8A, CXCR3, CXCR5, ENTPD1, FAS, ICAM1, ICOS, IL7R, ITGA1, ITGAE, KLRD1, SELL, TNFRSF14, TNFRSF4, TNFRSF8, TNFRSF9
Column: CYTO-101-27.nxml--Marker
Caption: We also compared transient stimulation (**3**)  Genes and proteins (ab) that are differentially expressed between cells transiently stimulated for 3 days then rested for 11 versus cells stimulated for 3 daysMarkerCD52CD62L (Ab)CD27 (Ab)CD38 (Ab)CD183 (Ab)SELLKLRK1TRIB2IL7RCD8 (Ab)GZMASELPLGIFITM2PIK3IP1BIN2FYBFAM65BIFITM3XBP1CD127 (Ab)CD27ARL4CCD44DPP4CD37CCR2ITGA4S100A10GIMAP2LEF1ZNF683LGALS3TSPAN32ADA

Genes (13): CCL1, CCL3, CCL4, CSF2, DUSP4, GNLY, GZMB, GZMH, IFNG, KLRC1, LAG3, TNFSF10, ZBED2
Column: CYTO-101-27.nxml--Elevated_in_D14_chronic_versus_transient

Genes (12): BIN2, CCL5, CCR2, CCR5, CD44, GZMA, IL7R, MYC, PIK3IP1, RIPOR2, S100A10, TRIB2
Column: CYTO-101-27.nxml--Unnamed_2

Genes (28): ADA, ARL4C, BIN2, CCR2, CD27, CD37, CD44, CD52, DPP4, FYB1, GIMAP2, GZMA, IFITM2, IFITM3, IL7R, ITGA4, KLRK1, LEF1, LGALS3, PIK3IP1, RIPOR2, S100A10, SELL, SELPLG, TRIB2, TSPAN32, XBP1, ZNF683
Column: CYTO-101-27.nxml--Elevated_in_D14_transient_over_D3

Paper: PMC9293072
